Paper: PMC5342028
Gene lists read by software from the paper's tables and supplementary files (Rummagene). Names were converted to human gene symbols, whatever the organism studied; row order is not kept.

Column: oncotarget-07-73971.nxml--Symbol
Caption: of differentially expressed genes by univariate Cox regression analysis using gene expression profiles of GSE**1**  Five B cell-associated genes were significantly associated with overall survival of HGG patients in GSE16011 datasetBACE2FCGR2BISG20QRSL1SWAP70
Genes (5): BACE2 FCGR2B ISG20 QRSL1 SWAP70

Column: oncotarget-07-73971-s002.docx-0-Supplementary_Table_S1A_A_gene_set_consists_of_78_B_cell-lineage_specific_genes
Caption: with increased expression and 368 genes with decreased expression in the high risk group (**Supplementary Table S1B and S1C**)
Genes (69): ABCB4 ACP5 ADAM19 ADAM28 ADK BACE2 BACH2 BANK1 BIRC3 BLK CCR6 CD180 CD19 CD22 CD24 CD37 CD40 CD72 CD79A CD79B CR2 CXCR5 EAF2 EZR FCER2 FCGR2B FCMR FCRL2 GGA2 GPR18 H1-2 HHEX HLA-DOB HLA-DPA1 HLA-DQA1 HLA-DQB1 IFT57 IGL IL4R ISG20 LTB MBD4 MS4A1 NFATC1 NUP88 ODC1 OSBPL10 P2RX5 PALM2AKAP2 PDLIM1 PLEKHF2 PNOC POU2AF1 QRSL1 RABEP2 RFX5 RPS21 RRAS2 SP100 SP140 SPIB STAG3 STAP1 SWAP70 SYPL1 TCL1A TENT5C VPREB3 ZNF395

Column: oncotarget-07-73971-s002.docx-0-Supplementary_Table_S1B-C_The_overlapped_differentially_expressed_genes_between_low_and_high_risk_groups_in_three_microarray_based_datasets
Caption: with increased expression and 368 genes with decreased expression in the high risk group (**Supplementary Table S1B and S1C**)
Genes (357): ABAT ABCC8 ACACA ACADSB ACTL6B ACVR2B ADGRA1 ADGRB3 ADHFE1 AFF3 AKAP6 AKT3 ALCAM ALDH5A1 AMER2 AMER3 ANKRD13B ANKRD26 ANKRD46 APBA2 ARHGEF9 ARID4A ARK2C ARL3 ASIC1 ASXL3 ATAT1 ATCAY ATP1A3 ATP2B2 ATP6V1G2 ATP8A1 ATP9A BCAN BCL7A BRD3 BRSK2 BSN BTRC CACNA1A CACNG2 CADM2 CAMSAP1 CAMSAP2 CAMSAP3 CBLN1 CBS CCDC88A CCSER2 CDH18 CDK5R1 CELSR3 CEP68 CHD3 CHD7 CHGB CLASP2 CLIP3 CNTN1 CPEB3 CPLX1 CRACD CRTAC1 CSMD1 CSMD3 CSNK1E CSTF2T CTIF CUX2 CXXC4 CYFIP2 CYP2E1 DACH2 DCX DDX25 DENND5B DHTKD1 DIP2C DISP3 DLL1 DLL3 DNM3 DOK6 DPP10 DPYSL4 DRP2 DSCAM DSCAML1 DUSP26 EIF4EBP2 ELAVL2 ELAVL3 ELAVL4 ELFN2 ELMO1 EML5 ENHO EPHB1 EPOP FAM110B FAM117B FAM133A FAM13C FAM171A1 FAM222A FAXC FBLL1 FBXL16 FCHSD2 FERMT1 FGF12 FGF13 FLRT1 FRAT1 FRY FSD1 FUT9 FXYD6 GABBR1 GABRB3 GDAP1 GDAP1L1 GDPD1 GFRA1 GLCCI1 GNAO1 GPR173 GPRIN1 GPSM1 GRIA2 GRIA4 GRID1 GRIK2 GRK3 HDAC4 HDAC5 HECTD4 HERC1 HES6 HIPK2 HLF HMX1 HNRNPH3 HR IDI1 IKZF5 IL1RAPL1 INA JADE3 JMJD1C JMY JPH3 JPH4 KAT6B KBTBD6 KCNB1 KCNIP2 KCNIP3 KCNK3 KIAA1549 KIF21B KIF3A KIF3C KIF5C KIFBP KLF12 KLRC3 KMT2A KMT5B KPNA5 KYAT1 LGR5 LINGO1 LRCH2 LRRC20 LRRC4 MAP2 MAPK8IP2 MAPK8IP3 MAPT MAST1 MDGA2 MDN1 MEGF11 MEX3B MICAL3 MICU1 MLLT6 MN1 MORN4 MTA3 MTMR9 MTPAP MTSS2 MXI1 MYCN MYT1 NALCN NALF1 NAP1L3 NAV1 NBEA NCAM1 NCR3LG1 NDRG2 NDRG3 NET1 NEU4 NF1 NKAIN1 NLGN2 NMNAT2 NOL4 NOLC1 NRSN1 NRXN1 NRXN2 NSG2 NSUN6 NTNG2 OGA OLIG2 OMG PABPC5 PAK3 PAK5 PANK1 PATZ1 PCGF2 PCSK2 PDE2A PDZD4 PGAP4 PHACTR3 PHLPP1 PIANP PID1 PIP4K2B PKNOX2 PLCB1 PLCB4 PLCXD2 PPP3CB PSME3IP1 PTCH1 RALGPS1 RAP2A RAPGEF4 RBM17 RBSN RCOR2 REPS2 RFTN2 RGR RHBDL3 RICTOR RIMS1 RIMS2 RIPPLY2 RPRD2 RPS6KA5 RTN1 RUFY2 RUFY3 RUNDC3A SATB1 SBK1 SCAI SCAMP5 SCAPER SCG3 SCN3A SCN3B SCRT1 SEC31B SEC61A2 SEMA4G SERP2 SH3GL2 SHANK2 SHD SIRT1 SLC16A9 SLC1A6 SLC22A17 SLC25A21 SLC25A27 SLC6A1 SLC8A3 SLIT1 SLITRK1 SLITRK2 SLITRK5 SMARCC2 SMOC1 SMPD3 SNAP91 SNX32 SOBP SOCS7 SOX6 SOX8 SPIN3 SREBF2 SRGAP3 SS18L1 ST8SIA3 STOX2 STXBP1 SUSD5 SVOP TACC2 TAF3 TERF2 TET1 THRA TLCD3B TM9SF3 TMCC1 TMEM121B TMEM151B TMEM170B TMEM35A TMOD2 TNK2 TNRC6C TOX TOX3 TSPOAP1 TSPYL4 TTC3 TUB UBQLN4 UNC13A UNC5A UNC79 UNC80 UPF2 VIPR2 WAC WASF1 WASF3 XKR4 YPEL1 ZBTB18 ZC3H12B ZCCHC14 ZMIZ1 ZMYND11 ZNF25 ZNF540 ZNF609 ZNF681 ZNF711 ZNF74 ZNF804A ZRANB1

Column: oncotarget-07-73971-s002.docx-0-Supplementary_Table_S1B-C_The_overlapped_differentially_expressed_genes_between_low_and_high_risk_groups_in_three_microarray_based_datasets_1
Caption: with increased expression and 368 genes with decreased expression in the high risk group (**Supplementary Table S1B and S1C**)
Genes (408): ABCC3 ABRACL ACTN1 ACTR3 ADAM12 ADAP2 ADGRE2 ADM ADPRH AEBP1 AGTRAP AK2 ALOX5 ALOX5AP ANG ANTXR2 ANXA1 ANXA2 ANXA4 ANXA5 APOBEC3C APOBEC3G ARHGAP18 ARHGAP29 ARPC1B ARSD ARSJ ASL ATRAID B3GNT5 BACE2 BCAT1 BCL2A1 BCL3 BIRC3 BST2 C1QB C1R C1RL C1S C1orf54 C5AR1 CALD1 CALHM6 CALU CAPG CAPZA1 CARD16 CASP1 CASP4 CASP7 CASP8 CAST CAV2 CAVIN1 CCL2 CD109 CD14 CD151 CD163 CD164 CD300A CD44 CD53 CD58 CD63 CD99 CDCP1 CEBPB CEBPD CFI CFLAR CHI3L1 CHI3L2 CHST2 CLDN23 CLEC2B CLEC5A CLEC7A CLIC1 CMTM6 COL1A2 COL5A1 COL5A2 COL6A2 COL6A3 COL8A2 COLGALT1 COPZ2 COXFA4L3 CPQ CPVL CRYZ CSTA CTBS CTSA CTSB CTSC CTSL CTSS CXCL8 CXCR4 CYBA CYTIP DCTD DDB2 DENND2D DIRAS3 DOK1 DOK3 DPY19L1 DPYD DYNLT3 EFEMP2 ELF4 EMILIN2 EMP1 EMP3 EPCIP ERI1 EVA1C F11R F13A1 F3 FABP5 FAH FAM114A1 FAM20C FAS FBP1 FCER1G FCGR2A FCGR2B FCGR2C FKBP9 FN1 FNDC3B FPR1 FSTL1 FTL FUCA1 FUCA2 FXYD5 G0S2 GADD45A GALM GBP1 GCLM GDF15 GLB1 GLIPR1 GLMP GLRX GMFG GNG12 GNG5 GNS GPNMB GPR65 GPX8 GSAP GSTK1 GUSB H2AJ HEBP1 HEBP2 HEXB HFE HMOX1 HRH1 HSD3B7 HSPA5 HSPA6 HSPB1 IBSP ICAM1 ICAM3 IFI30 IFITM2 IFITM3 IFNGR2 IGFBP2 IGFBP3 IGFBP7 IL15 IQGAP1 IRAK2 IRAK4 IRF1 ISG20 ITGA5 ITGB1 KCNE4 KDELR2 KDELR3 KIAA0040 KYNU LAIR1 LAMB1 LAMC1 LAP3 LAPTM5 LATS2 LCP2 LDHA LGALS1 LGALS3 LIF LILRB2 LITAF LOX LOXL1 LOXL3 LTF LUM LY96 LYN LYZ MAN1C1 MAP2K3 MBD2 MCUB MGST2 MICA MOXD1 MR1 MRC2 MS4A4A MS4A6A MSN MSR1 MXRA8 MYD88 MYL12A MYL6 MYOF NAGA NAMPT NCF2 NECTIN2 NEK6 NFKBIZ NIBAN1 NMI NNMT NPC2 NRP1 NTAN1 OCIAD2 OSMR OSTC P3H1 P3H2 P4HA2 PARP9 PDIA4 PDIA5 PDLIM1 PDLIM4 PDPN PHLDA2 PIGT PLA2G5 PLAU PLBD1 PLIN2 PLK3 PLOD1 PLOD2 PLP2 PLS3 PLSCR1 PMP22 POGLUT3 POLR2L POSTN PPCS PPIC PPP1R3B PRDX4 PRSS23 PRXL2C PTGER4 PTGS1 PTPN2 PTX3 PYCARD PYGL RAB27A RAB32 RAB34 RAC2 RAP2B RBMS1 RBPMS RCAN1 RDH10 REXO2 RIPK1 RNASE2 RNASE4 RRAS RUBCNL RUNX1 S100A10 S100A11 S100A13 S100A16 S100A4 S100A6 S100A8 S100A9 SAT1 SDF4 SEC24D SECTM1 SERPINA1 SERPINA3 SERPINB1 SERPINB6 SERPINE1 SERPING1 SERPINH1 SERTAD1 SGMS2 SHC1 SIGLEC7 SLAMF8 SLC10A3 SLC11A1 SLC12A7 SLC16A3 SLC25A24 SLC30A7 SLC39A8 SLC43A3 SLC66A3 SLC67A1 SLC7A7 SOCS3 SOD2 SP100 SP140L SPAG4 SPATS2L SPOCD1 SPP1 SPPL2A SQOR SRGN SSR3 ST8SIA4 STBD1 STC1 STEAP3 SWAP70 TAGLN TBC1D1 TCIM TCIRG1 TENT5A TES TGFB2 TGFBI THBD THBS1 TICAM2 TIFA TIMP1 TLR2 TMBIM1 TMCO4 TMED9 TMEM176B TMEM71 TMSB10 TMT1B TNFAIP6 TNFAIP8 TNFRSF11B TNFRSF12A TNFRSF1A TOM1L1 TPM4 TRADD TRAM1 TREM1 TRIM21 TRIM38 TRIM5 TRIP6 TRPV2 TWSG1 TYMP TYROBP UNC93B1 UPP1 VAMP5 VAMP8 VASN VDR VEGFA VIM VMP1 WIPI1 YIPF1 ZNF217 ZNF600
